Paper: PMC12325392
Source: Rummagene, which extracts columns of genes from supplementary tables. Genes are given as human symbols even where the study used another organism, and not in the table's order.

Column: 10565_2025_10072_MOESM2_ESM.xlsx-SGs_core_protein_network-G3BP1
Genes (35): G3BP2 EIF3E FMR1 TIAL1 CBX1 HDAC6 NUP98 HNRNPA2B1 PPP1R10 ATXN2L TAF15 EIF3G RAB1A TRIM25 ATXN2 UPF1 CAPRIN1 UBAP2L TIA1 MACF1 NUFIP2 UBAP2 DDX3X SRSF3 EIF3D EIF3I KPNB1 CSDE1 USP10 PPP2R1A NXF1 DDX19A PRRC2C TRIM56 POLR2B

Column: 10565_2025_10072_MOESM2_ESM.xlsx-t24_SGs_core_protein-gene_name; 10565_2025_10072_MOESM2_ESM.xlsx-t24_SGs_core_protein-gene_ID
Genes (10): ATXN2L G3BP1 CSDE1 UPF1 TRIM25 UBAP2L CBX1 EIF3G HNRNPA2B1 DDX3X
